Paper: PMC11321992
Source: Rummagene, which extracts columns of genes from supplementary tables. Genes are given as human symbols even where the study used another organism, and not in the table's order.

Column: 41557_2024_1570_MOESM4_ESM.xlsx-Fig_4e-i-Unnamed_5; 41557_2024_1570_MOESM4_ESM.xlsx-Fig_4e-i-Unnamed_11
Genes (6): C2, C3, C4A, CD4, HTR1E, SLC25A5
